Gene lists read by software from the paper's tables and supplementary files (Rummagene). Names were converted to human gene symbols, whatever the organism studied; row order is not kept.

Genes (5): FBXW7 ASH2L KDM6A PAXIP1 WDR5
Column: pnas.2423130122.sapp.pdf-4-RbBP5

Paper: PMC12002300
